Paper: PMC12913379
Source: Rummagene, which extracts columns of genes from supplementary tables. Genes are given as human symbols even where the study used another organism, and not in the table's order.

Column: Data_Sheet_2.xls-msigdb_6dge_overlap-Unnamed_1
Genes (266): ABTB2, ADAMTS17, ADGRG2, ADORA2A, AGAP4, ALG12, ALPK2, ANLN, AP1S2, APOD, ARAP1, ARHGAP22, ARHGAP36, ARHGAP6, ARHGEF19, ARID5A, ATAD2, ATG4A, BAAT, BARD1, BCLAF3, BMAL1, BMAL2, BMPR1A, BUB1B, C1QL2, C2CD4C, CA5B, CACNG3, CD151, CDH20, CDH4, CELSR1, CEP152, CHGA, CHRD, CHST15, CHST8, CKS1B, CLMP, CLTCL1, COL24A1, COL4A5, CRABP1, CTPS2, CUX1, CXCR5, DACT2, DCHS2, DCX, DDI2, DECR2, DEPTOR, DHX16, DIAPH2, DLST, DMRT3, DMRTA1, DOCK6, DRC11, DUSP15, EBF2, ECHDC3, EEPD1, EHD2, EIF1AX, EIF2S3, ELAPOR2, ELL2, EMP2, EPHA8, ETV4, FABP7, FAM156A, FAM156B, FAM43A, FBP1, FGF10, FIRRM, FMN1, FRMD7, FZD7, GABBR1, GABRA5, GADD45G, GLB1L2, GLI2, GLIS3, GMIP, GNG12, GPD2, GPM6B, GSDMD, GSN, HAGHL, HAPLN1, HAS1, HDHD3, HELZ2, HEXIM2, HGH1, HS6ST2, IGFBP5, IKBKG, IL17RA, IQCJ-SCHIP1, ITPRIPL2, KCNA1, KCNH4, KCNH6, KCNK9, KDM6A, KLHL15, KLHL4, LANCL3, LPAR3, LPIN3, LRCH2, MALT1, MAN2A1, MAN2B2, MDC1, MDFIC, ME3, MEGF11, MIB2, MICOS10-NBL1, MICOS13, MMP10, MOB3B, MTG2, MUC1, MVP, MXRA5, NAP1L3, NBL1, NBPF1, NDST3, NECTIN3, NGFR, NIN, NIPAL2, NIPAL3, NLGN1, NOMO2, NPIPA6, NPR3, NRTN, NXPH4, OGDHL, OLIG2, ONECUT1, OSTN, OTOGL, P2RX5, PABPC5, PAK3, PAPPA2, PAX6, PBX2, PCDH11X, PCDHGA10, PDE10A, PDK3, PDZD2, PENK, PGF, PHACTR3, PHOX2B, PITX2, PIWIL2, PLXNA2, PODNL1, POLA1, PPFIBP2, PRRX1, PTHLH, PTPN14, PWWP3B, RAB9A, RASA4B, RBBP7, RNF208, RNF217, RO60, RPS28, RPS6KA3, RWDD2B, SACK1A, SATB2, SCAMP1, SCN2B, SCN5A, SCN7A, SCRG1, SEMA3F, SENP1, SEPTIN11, SERF1A, SERHL2, SHPK, SLC22A31, SLC67A1, SMC1A, SMIM45, SMOC2, SOAT1, SORBS3, SP100, SPHKAP, SPIN4, SST, ST18, STAB2, STARD5, STC1, STIL, STK26, STS, SYAP1, SYT6, TACC1, TAF1B, TBX3, TFRC, TGIF2-RAB5IF, TGM2, TICRR, TIE1, TMCO6, TMEM143, TMEM164, TMEM47, TNFAIP2, TNR, TPPP3, TRAF1, TRIM66, TTN, TXLNG, UACA, UNC5D, VPS45, VRK2, VSTM2L, VWC2, WDSUB1, WFDC2, WHR1, WNT2B, XAB2, XDH, XK, ZACN, ZDHHC11B, ZFAT, ZFHX4, ZMAT4, ZNF208, ZNF286A, ZNF324B, ZNF37A, ZNF385B, ZNF483, ZNF681, ZNF98
